Paper: PMC12178937 (part 1 of 4)
Gene lists read by software from the paper's tables and supplementary files (Rummagene). Names were converted to human gene symbols, whatever the organism studied; row order is not kept.

Column: mmc1.xlsx-top50_up_down_genes_CP_vs_CM-gene
Genes (48): CLU HSPE1 KDR CNGB1 SOX4 TTC39C ARHGAP32 RCN1 TRDN AIPL1 HSPD1 MLF1 MT2A ZFAND2A FGF9 FOSB RDH12 APOE NUDC TAOK3 PDC GNGT1 PTGDS BAG3 MPP4 DIO2 PAX6 GPR37 MAFF SPP1 QDPR SLC1A3 WIF1 TRH COL4A4 NXNL1 MT1G ZNF326 COL4A3 GLUL CD9 ZNF385D TUBB4B GADD45A FAM161A FRZB RGR NEFL

Column: mmc1.xlsx-top50_up_down_genes_LM_vs_CM-gene
Genes (37): RO60 TLCD5 DEFB119 GUCA1B ZBTB20 HES4 HSPH1 PMEPA1 TNFRSF12A MT1X PWWP3A DNAJA1 MT1E POLR2J3 GET1 HSPE1 CACYBP RPL17 HSPD1 EEF1G HAPSTR1 KDM5B MT1F HSPB1 TCEAL7 MT1M DNAJB4 IRF1 ZFP36L1 MT2A SEPTIN4 MT1G BAG3 PHLDA1 CEBPD MRPL18 TJP2

Column: mmc1.xlsx-top50_up_down_genes_LP_vs_CP-gene
Genes (50): DEFB119 CCT4 DNAJB6 ROM1 UBB CASZ1 LRRIQ1 RHO CACYBP SAMD11 EPB41L2 NRL HSPE1 CHORDC1 GNAT1 MPP4 HSPH1 DNAJA1 FOS ALDOC HSPB1 HSPD1 RASSF2 HSPA4L NTM ENO2 STIP1 CAV1 SLC5A3 BAG3 PTGES3 CEBPD TBPL1 PROM1 PDC PDE6B SLC6A6 IGSF9 C17orf67 MT1G HSPA6 FKBP4 GLB1L2 CRX HSP90AB1 DNAJB1 LENG8 AHSA1 FOSB ZMYND19

Column: mmc2.xlsx-m-HXs-Gene_Symbol
Genes (136): RAB3B EFEMP1 SEMA5A DDIT4 COBLL1 NUPR1 UTRN AMER2 CDK19 COBL FOXD1 ASPH RGS12 RORB CD9 SPRY1 DYNC1I1 EGFR AMD1 RCN1 COL4A3 FGD4 EDNRB TMT1A QDPR RASSF4 PMP2 DPYSL2 FLT1 MYO10 PLCE1 GUCY1A2 ZBTB20 HIF1A SLITRK2 MEGF10 TCF4 DST SNTB2 ABCA8 FABP5 FGF9 CYP26A1 SULF1 CLGN HTRA1 CDKN1B CPED1 ZNF536 KIAA1217 RHOB AKR1C3 NCAM1 GPR137B SLC16A1 SOX2 ZNF385D SEMA3E RHCG CTTNBP2 KIDINS220 PAX6 GPR158 ILDR2 G6PC2 TMEM38B CDH2 FAM237B FAM169A OSBPL10 QKI TSHZ2 ASAH1 FAT1 CERS6 PKIA DDX17 PEG10 PIK3R1 LNPK LAMP2 HSPA12A PTGDS KLF9 TRH MAB21L1 PTPRZ1 NKTR RAB11FIP4 CLVS2 COL4A4 TTC39B NCKAP5 SLC1A3 ARHGAP21 SH3BP2 PIK3IP1 SCARB1 MFAP4 WIF1 SAMHD1 ACOT11 TUBA1A GAS1 MAP1B DCBLD2 EPHB6 PAPPA2 RDH11 ITGB8 SEC14L2 TRPM3 COL24A1 GRID2 RGR PDE10A ALDH3A2 PCSK2 MTCL1 PLEKHA5 RASD1 MAPT MLLT3 KDR ABI3BP MAF HIF3A TYW5 SFRP1 NFIA PREX2 GPR37 DIO2 SYT11 SSBP2 TLR4

Column: mmc2.xlsx-p-HXs-Gene_Symbol
Genes (192): NPVF RPS18 RPL13 RPL7 NES RPS11 CTNNAL1 CYCS TMA7 NACA MT1H RPL34 RPL37A TMSB4X KCNK1 RPL35A BIRC3 NFKBIA RPL17 RPLP1 PDE6A AKAP12 VCL HMX1 MT-ND2 RPL12 TAGLN FOSB CSRP2 RPL13A ICAM1 CCN1 RPS15A OST4 ATF3 FXYD6 MT1F RPS16 RPS8 RPS13 CKS2 ZFP36 PNRC1 MYL12A RPL38 MT-ND3 RPS12 RPL18A NFKBIZ TPT1 PFDN5 RPS17 RPL31 CEBPB RPS20 PHLDA1 ADIRF RPS24 MT2A RPL29 IER3 RPS21 MT-CO3 RPL10 LMNA KDM6B MAFF MT1X YBX3 FXYD1 MT-CO1 RPL41 ZFAND2A CXCL3 SPHK1 UQCR11 IFITM2 RND3 MT-ND5 RPS23 FTL RPL26 EPHA2 FXYD3 RPL24 HBEGF MT-ATP6 TNFAIP3 RPL32 RPL18 ID1 PTMS RPL9 DNAJA4 METRN PIM1 S100A13 EGR2 WEE1 RPL3 MT-ND4 GEM ID4 RPS14 SOD2 RRAD NUDC SLC30A1 MT3 HMGA1 COXFA4L2 EGR3 FKBP4 RPS19 KCNJ13 FTH1 STAC2 NUDT4 RPS28 SOCS3 FOSL1 GPX3 BAG3 IFITM3 CDC42EP3 RPL27A AMOTL2 HSPD1 MAP2K3 SERPINE1 RPL28 MCL1 ATP1A2 GSN SPARCL1 RPL37 GUK1 RPS9 RPL8 CXCL2 RPS25 CCN2 RPL36 RPS6 RPL30 RPL23 MRPL18 IRF1 RPS4X GADD45A RPS3A MIDEAS CD44 PLEKHO1 NRP2 MT-ND4L RBP1 ID3 CALD1 MYADM MT1M RPS29 DSP S100A6 RPL39 RPLP2 PMEPA1 PPP1R15A MT1E CCL2 HSPA6 GNGT1 RPL22 RPL21 MT1G COTL1 RPL27 RPL35 RPS27 PCSK7 NNAT RPS27A GADD45B VAT1L RPS10 RPL23A TOMM7 INHBA THBS1 RPS15 WDR1 MYL6

Column: mmc3.xlsx-m-HXs_LiC-Gene_Symbol
Genes (90): RPS10 DNAJA4 MT-ND4 CKS2 MT1G SOCS3 FOSL1 IRF1 CEBPB RPS15 HBEGF MT-ATP6 GSN RPS4X RPS29 HMGA1 MT1H SPHK1 NUDT4 SPARCL1 MT1X FXYD3 PFDN5 BIRC3 BAG3 RPL23A KDM6B SERPINE1 PNRC1 PHLDA1 ZFAND2A HSPD1 RPL34 STAC2 RPL35A TOMM7 RPS21 ID1 RPS3A ID3 MAFF METRN MYL6 NUDC RPS14 GPX3 MT-CO3 RPS16 PTMS FXYD1 EPHA2 MRPL18 FOSB NNAT NFKBIZ MT2A RPL30 INHBA CCL2 ZFP36 PMEPA1 MT-CO1 RPS23 SLC30A1 RPL24 LMNA RPS6 AMOTL2 CTNNAL1 RPL17 MAP2K3 RPL22 CSRP2 RPS27A HSPA6 CCN2 GEM THBS1 ICAM1 PCSK7 CD44 SOD2 FKBP4 GADD45A MT1M MT1F MT1E HMX1 VAT1L RPL10

Column: mmc3.xlsx-p-HXs_LiC-Gene_Symbol
Genes (94): COBL MAPT ZNF536 FAT1 SFRP1 TLR4 ZBTB20 MLLT3 DDIT4 GAS1 ARHGAP21 DYNC1I1 MYO10 FGF9 MAF TMEM38B TSHZ2 DCBLD2 COL4A4 RASSF4 AMER2 RHCG AKR1C3 DST ABCA8 PAPPA2 ITGB8 PIK3R1 SEMA5A RAB11FIP4 UTRN CDH2 PLEKHA5 FGD4 FAM237B HIF3A KIAA1217 SEMA3E SPRY1 CERS6 DPYSL2 NCKAP5 SAMHD1 ALDH3A2 SSBP2 PLCE1 PKIA KIDINS220 NKTR RAB3B AMD1 GPR158 TTC39B SCARB1 QKI ZNF385D PMP2 FOXD1 LNPK SOX2 GPR137B ILDR2 TCF4 DDX17 OSBPL10 COL4A3 MAB21L1 CPED1 RGR PEG10 SH3BP2 NUPR1 COL24A1 MEGF10 GUCY1A2 HIF1A PTPRZ1 MAP1B CTTNBP2 TYW5 CDKN1B FABP5 RGS12 SLC16A1 EGFR FLT1 SLC1A3 PREX2 HSPA12A COBLL1 FAM169A CDK19 LAMP2 CYP26A1

Column: mmc5.csv--Unnamed_0; mmc5.csv--gene
Genes (84): PMEPA1 SPP1 VIM PCSK2 LHX2 MT1E FGFR1 CLU MT1M RGR RCN1 SERPINH1 KDR BTG2 GPR37 DIO2 HES4 PGM2 SLC2A1 CEBPB NFIB NFKBIA CRYAB JUND SULF1 ADIRF ID4 CCN1 SLN SLC1A3 HKDC1 TRH ATF3 RDH10 CEBPD RASGRP1 CAV1 MT1G MAFF CD81 ACTB AQP4 FLT1 GPX3 JUNB DKK3 DUSP1 MT1F LITAF CCND2 BASP1 HES1 PTN GADD45B TIMP3 PRSS35 AKAP12 FRZB APP F3 WIF1 NFIA SLITRK2 SELENOP GLUL CD9 MT1X SPOCK1 TRDN DBI GPM6A STAC2 MT2A GPM6B NUDT4 ATP2B4 CALD1 FOS APOE PAX6 ZFP36L1 PHLDA1 CNN3 PTGDS

Column: mmc6.xlsx-D_MT1_KDvsD_C_deg_all-gene_id
Genes (319): TNKS2 MTFR2 GARRE1 MANSC1 MTRFR JAM2 GKAP1 KHNYN EFCAB14 FGFR1 ACTR2 CEP85L DCTD TNRC6B ETHE1 RAP2C ERLIN2 SCG3 SENP2 DCLRE1B BCAT2 CPLX4 ME3 GALC EIF4EBP2 PTPRK CUBN ABHD1 ARHGAP20 TRPV6 DDI2 SLC1A3 SLC38A7 YOD1 RRM2B ZFAND4 PGM1 TIRAP RGPD8 SECISBP2 LASP1 OSBPL3 CCNG1 CENPM DOLPP1 ME2 ARL17B STK4 KPNA5 SYNPO2 NEDD4 KITLG CC2D2B TM6SF1 HYKK RMND5A TOMM40L PCNX1 CAPN1 HIPK2 VWCE FADS2 CGREF1 PDPK1 CDK16 HMGA2 POMGNT2 EIF2B2 CDIN1 CDKN2D FGF8 SLC45A3 TRIM32 CDKN2AIP ANKRD18B SNX19 USP24 MT1G LIMS2 NRAS CC2D1B ORC6 MT1M IGF2BP2 DCP2 ACOT12 MEF2D CHST1 GDF15 ZCCHC3 PIERCE1 G3BP1 SLC25A13 EFNA3 REV3L SUPT16H ITGB1BP2 MYBL2 TRIM44 RFX7 RIMKLB TNPO2 SAXO3 SPON2 CSNK1G1 DUSP14 SESN1 ADAM12 ARHGAP28 EPB41 PLSCR4 TPI1 KCNMB1 C12orf43 ARHGAP1 CDKN1A DAB2 RASSF3 CELA2B DGKA CRACDL C3orf70 TP53BP2 TSPAN5 PLAGL2 FAM234A TFDP1 AFAP1L1 U2AF1 MAP4K4 PTGER1 SKA3 GDPD2 AMN1 EEA1 UBE2Z SEPHS1 DNAI3 LSM12 FDX2 HYCC2 ANO1 UGCG KLHL8 RGS8 LRIG1 SNRPB MXD1 NF1 BMERB1 ARHGEF19 BMP2K CABP7 C2orf81 ZNF428 TNIK WDR43 MEST NXPE3 TRIOBP PAK4 RECK DAB2IP TMEM161B PPP1R14A AKR1A1 B4GALNT3 MISP SERAC1 CNOT6 PRSS3 GDF9 NTAQ1 PDXP CRTC3 ERC1 DNAL4 RUFY2 ELP5 PIKFYVE SLC1A2 RAB26 NKIRAS2 VPS54 COX20 ACTA1 CDK3 RERGL IGFALS UBE2W EYA3 CDK2 FAF2 IGF2BP1 MAP7D2 FBXW7 ZNF239 SAPCD2 SFXN5 TMEM218 PROX1 DNAH1 SARNP TP53INP1 RRAS2 MAST4 PDGFRL MAST3 EGFR ICA1L PSD3 BLVRB LYPD3 CENPH ERI1 CPA4 MISP3 LOC128125822 TRIM46 ANXA11 GSDMB KIAA2012 KCNH7 HRCT1 FOXC1 GXYLT1 MTF1 PRR19 SCN2A SERF1B ELAC2 FAM217B GCC2 DAPK3 ARMC8 PTGES RPL3L ZNF721 DHRS4L2 HMCN1 TET2 AVL9 NARS1 POLR2B CEP128 MYADM TNRC6A PALM3 ZNF320 PTTG1IP NCR3LG1 ANXA10 NUP50 ABCA1 ERBIN GRM8 RILP F2 SLC39A6 S1PR5 GARIN1B SLC35E3 SLC41A3 RASA2 MTMR12 ESYT1 ALDOC POLR3F CNRIP1 POLD3 RAB21 SNRPN CLDN11 NR4A1 NUTM2B CEP15 RASSF7 GASK1B POMT1 TMEM170A TMEFF1 WFDC1 TK1 PSKH1 PPP1R12C MXD3 CHTF18 SLC7A14 UCP3 CDC50A DUSP16 CORO6 LNPK DSCC1 ADAM17 ACBD3 RAB5A CPEB3 AGO4 RSU1 NOMO3 MIS18A SGSH GALNT7 GPX2 AEN ACER2 HELLS SYNJ1 ABCA7 SYNRG ADGRB2 MTX3 SLC25A10 FAAP24 UBE3B EXT2 TMEM123 PRKG2

Column: mmc6.xlsx-D_MT1_KDvsD_C_deg_all-gene_name
Genes (317): RAB21 SLC38A7 EGFR CDIN1 DNAI3 RAB5A ZNF320 KIAA2012 PTTG1IP MISP3 RSU1 TMEM161B MTFR2 ANXA10 SLC35E3 DUSP14 C12orf43 ARHGAP20 ME2 MXD3 ZNF428 RECK IGF2BP1 POMGNT2 AEN S1PR5 EEA1 KHNYN PPP1R14A VWCE CCNG1 ARMC8 FADS2 RERGL TRIOBP GARIN1B KLHL8 SCN2A ANO1 AKR1A1 RPL3L TOMM40L ANXA11 NTAQ1 TRPV6 GALC GDF15 ACBD3 ADGRB2 RMND5A MANSC1 POLR3F SLC7A14 NXPE3 RRM2B NOMO3 GARRE1 AMN1 ORC6 ABHD1 IGF2BP2 CEP15 CDKN2D USP24 ABCA1 STK4 POMT1 TRIM46 NRAS GPX2 ARHGEF19 SERAC1 FOXC1 SYNPO2 GASK1B OSBPL3 DCTD C3orf70 C2orf81 RASSF7 ELAC2 PRR19 DGKA ETHE1 CORO6 MAP7D2 DNAL4 ABCA7 SLC25A13 SLC1A3 TNPO2 CPEB3 CABP7 DAB2 FBXW7 GALNT7 CNOT6 SGSH JAM2 SAPCD2 CUBN TNIK ZCCHC3 LIMS2 CPA4 BLVRB UBE2W MT1G PRSS3 RUFY2 TK1 DNAH1 PIERCE1 GSDMB RRAS2 DAB2IP MXD1 ACTA1 SNRPB PGM1 EPB41 FDX2 GKAP1 DCP2 ICA1L EIF2B2 ARHGAP1 CHTF18 BMERB1 ADAM12 CDK2 HYKK TMEFF1 MAST3 SNX19 LRIG1 SFXN5 U2AF1 NF1 GDPD2 ACTR2 HMGA2 F2 SYNJ1 PCNX1 ERBIN ESYT1 ADAM17 CENPM SESN1 RFX7 MTRFR PDXP SLC45A3 FAM234A WFDC1 MYADM CRACDL B4GALNT3 CNRIP1 CRTC3 SLC1A2 CDKN1A TNRC6B HRCT1 TPI1 CDK3 CEP128 SLC41A3 SUPT16H ERC1 SLC25A10 SEPHS1 HMCN1 MIS18A PALM3 IGFALS CSNK1G1 UGCG DAPK3 CPLX4 CELA2B PDPK1 SNRPN TNRC6A PTGER1 ITGB1BP2 RAP2C HIPK2 PRKG2 EFNA3 NEDD4 TRIM44 DDI2 GCC2 PROX1 TSPAN5 DHRS4L2 GDF9 KCNH7 TMEM170A CDKN2AIP GXYLT1 POLD3 TP53BP2 RAB26 PAK4 PLAGL2 YOD1 FGF8 SERF1B AVL9 ERLIN2 KCNMB1 RILP SCG3 LSM12 DSCC1 FGFR1 UBE3B CAPN1 MTF1 ACOT12 ELP5 GRM8 PTGES DCLRE1B TIRAP NCR3LG1 TET2 DUSP16 ALDOC MISP SYNRG NARS1 CHST1 SPON2 SENP2 NUTM2B TNKS2 PLSCR4 RGS8 WDR43 REV3L ARHGAP28 LASP1 ZNF239 PIKFYVE MTMR12 EYA3 CGREF1 NUP50 MYBL2 PTPRK ACER2 TMEM123 RASA2 DOLPP1 AGO4 FAAP24 BMP2K MT1M KPNA5 ERI1 HYCC2 TRIM32 FAM217B RASSF3 ZFAND4 CDK16 BCAT2 TP53INP1 TFDP1 CDC50A AFAP1L1 ARL17B ANKRD18B ME3 LNPK TM6SF1 MEST CEP85L PDGFRL PPP1R12C COX20 SLC39A6 SKA3 RGPD8 TMEM218 UCP3 UBE2Z POLR2B LYPD3 MTX3 G3BP1 SECISBP2 MAST4 EXT2 VPS54 PSKH1 RIMKLB CENPH CC2D2B EFCAB14 SARNP ZNF721 KITLG MEF2D CC2D1B FAF2 NR4A1 NKIRAS2 HELLS PSD3 EIF4EBP2 MAP4K4 CLDN11

Column: mmc6.xlsx-D_MAFF_KDvsD_C_deg_all-gene_id
Genes (336): CRYAA EDNRB MLC1 KPNA5 ESM1 FIGN CENPM USP47 FBXO43 GPX3 TOX3 BRWD3 STUM SAPCD2 SERF1B CD9 DNASE2 RNF167 KDELR3 ZDHHC18 IPPK ZNF878 SLC35D3 TMEM182 GPHRA IL6R DTWD2 BRWD1 MYO7A ARHGAP12 OIT3 SRSF12 CCDC89 DOC2B CDKN2D TLCD4-RWDD3 SPATA18 BORCS7 MAD2L1BP PARD6A CNIH1 SLC27A6 KLHDC8A TUG1 CLDN11 MIER3 FXYD5 AGPAT3 SECISBP2 ADAM32 DPYSL5 TAS2R1 ERBIN ABCB9 ROBO2 ZNF234 SRP9 RNASET2 PALM2AKAP2 DDI2 TLNRD1 PCNX1 SUGCT CYP26B1 CCN3 SAMD11 FAM234B ADAMTS9 PRDX5 DICER1 DACH1 CNTFR PNRC2 ZRSR2 DLL4 CTXND1 MFRP THAP6 LMTK3 MAP1B ACSL6 SNRPN AEN GPR27 NXPE3 CHD2 CEP15 FOXI3 MTHFD1 GMFB LARGE2 SMN1 MAMSTR GLYR1 EIF4EBP2 NHLH1 NOMO3 NME5 GATM ANXA8 STAC2 HIPK2 TDRP RAB11FIP4 ATOH8 SERPINA5 DGKI LOC102723475 NGFR FRZB CAPN15 SLC1A3 SNX4 C2orf66 VGF CEP128 NDUFB10 TTLL4 WNK1 TAS1R3 CSGALNACT2 ALG9 DISC1 SPON2 NRAS DNAAF9 ZC3H12C RILPL2 IL10RA IPMK USP24 ID1 SKP2 CNOT6 DUSP16 MAPK4 ADAM17 LRIG1 TOR1AIP1 RHCE SNX10 NRTN ELP5 GK5 LMBR1L B4GALT2 AMER2 GPD2 FUT8 WNK2 SV2B SHMT1 LHFPL2 PROX1 ZNF608 DYRK4 ARHGAP20 MRPL44 RIMBP3B CPEB2 PPP4R3A PTGES3 DHRS4L2 TIPIN CABP7 ANKRD46 CBFB MED28 CDKN3 LIMD2 AGO4 NIN NEU4 ARPC5 TSSK3 AGO2 APAF1 ADAM9 AVL9 NTN3 SPON1 USP44 AVPR1A HCFC2 GXYLT1 SFXN5 LPAR5 GUCY1A1 TNRC6A SLC25A13 CMKLR2 MARVELD3 GALC NABP2 TSC1 CGREF1 CDH23 MEA1 HAVCR1 AMN EPHB2 GRAMD1B HMGA2 CCNJ BPNT1 CDC50B YOD1 RGS20 CRACDL LANCL3 SYNRG APPBP2 MPV17L SLC7A14 TF TRMT2B NNT DNAJC25 WDFY3 MGAT4B POPDC3 GPR183 TOR2A SSH1 VPS54 CRIM1 KCNA2 ZSCAN16 TMEM94 SMIM11 RNF144B ZNF534 CNNM4 ATP1A3 LHFPL6 IGF2BP2 PPARA TCP11L1 NUP50 UBE3B GP5 KCNC1 GKAP1 STRADB DOCK10 ZCCHC3 POP7 ELAVL2 DCAF7 GABRG3 TSC22D4 EIF2AK3 PIERCE2 DCPH1 TMEM14B CDKL5 CDC50A PVRIG KPTN LARP6 SACS VWCE TRNP1 RGS7BP SLC25A10 TNXB S100A6 KIF1A DUSP8 NR2E1 KLHL35 NF1 ENTPD6 RASA2 PDGFRL ETS1 CHRM5 PPARG SORCS1 SVIP PURB NDUFB6 ACTA1 SRRM2 DAW1 PIERCE1 TNIK KCNH2 LRRC40 SLC38A7 KCNJ10 APOE TMEM248 CHFR CRY2 SLITRK2 TNFRSF1B GGACT SDC4 TTLL1 STAT5B CCNG1 IFT46 MRPL23 GCNT4 NDRG2 MAFF PUDP EI24 EXOC2 SLC35G6 ARSJ TEKTIP1 SPART NR0B1 MPL GATA6 TMEM170A BMPR1B MANSC1 MGARP EPHX3 NR4A1 CBY1 SYNJ1 CDK6 COX20 OSTF1 COLEC12 SEMA3C NDUFB1 EMP1 RNF38 PBDC1 PIGZ PEG10

Column: mmc6.xlsx-D_MAFF_KDvsD_C_deg_all-gene_name
Genes (336): PRDX5 DYRK4 HMGA2 ELAVL2 CRIM1 NDRG2 CSGALNACT2 LHFPL6 ADAM17 TOR1AIP1 EPHX3 EIF4EBP2 ACSL6 CBY1 IFT46 DOC2B SFXN5 IPPK MGARP SAPCD2 KCNH2 MED28 KIF1A RNF144B NDUFB6 RHCE PPP4R3A MRPL44 PALM2AKAP2 TTLL4 TAS2R1 MRPL23 DDI2 CPEB2 GXYLT1 MAFF ZSCAN16 SNX10 SVIP TOR2A OIT3 KCNJ10 MAD2L1BP GPX3 KDELR3 PNRC2 NNT BRWD1 ATP1A3 NR0B1 DCPH1 AGO4 AVPR1A TF MFRP KCNA2 ARHGAP12 APPBP2 ZCCHC3 CDK6 PCNX1 WNK2 CDH23 NXPE3 SYNJ1 GALC DAW1 SERF1B GKAP1 SUGCT ETS1 IL10RA TNRC6A HCFC2 GPR27 POP7 NR4A1 GPHRA AGPAT3 GP5 RGS7BP SYNRG EDNRB MLC1 MAMSTR CLDN11 CDKL5 SKP2 DPYSL5 NTN3 PURB TEKTIP1 CDKN2D RGS20 S100A6 CCDC89 FBXO43 SLC25A13 MEA1 DISC1 GRAMD1B EPHB2 DNASE2 DACH1 TDRP GCNT4 EXOC2 RNF167 CAPN15 CTXND1 GABRG3 DHRS4L2 APOE TRMT2B FRZB ELP5 BORCS7 FXYD5 DGKI SLC25A10 VPS54 CDC50B IPMK PARD6A NOMO3 STUM NDUFB1 SLC7A14 MEF2B UBE3B PPARG KPTN CNNM4 SPART SLC35D3 ZNF534 CABP7 AGO2 THAP6 CD9 GATM LARGE2 CENPM VGF MIER3 MPV17L PUDP IL6R CGREF1 MYO7A NABP2 SEMA3C AMER2 TMEM14B DNAAF9 TMEM248 TCP11L1 MAPK4 TMEM182 LARP6 CNOT6 KLHL35 LMTK3 APAF1 ANXA8 USP44 KPNA5 NDUFB10 SACS CBFB PDGFRL COX20 MPL KCNC1 GLYR1 ARSJ NR2E1 STRADB SLC38A7 CNIH1 CCNG1 DNAJC25 PTGES3 SNRPN TMEM170A NME5 GGACT DLL4 LOC102723475 TNIK EIF2AK3 DUSP8 CEP15 TOX3 FAM234B EMP1 FUT8 TMEM94 NIN AVL9 PVRIG AEN VWCE PIERCE1 CCNJ ALG9 SV2B NHLH1 TIPIN ZC3H12C ANKRD46 SAMD11 RNASET2 SDC4 SLITRK2 STAC2 PBDC1 MGAT4B STAT5B COLEC12 TSSK3 PPARA LRIG1 ZNF608 SRRM2 ADAM9 USP24 YOD1 SHMT1 TTLL1 LIMD2 NGFR SLC27A6 AMN ESM1 EI24 LPAR5 BMPR1B SRP9 ACTA1 SPON2 PIGZ POPDC3 CRY2 NUP50 GK5 BPNT1 CRYAA CMKLR2 ARPC5 HAVCR1 TLCD4-RWDD3 ID1 SRSF12 DTWD2 MANSC1 SORCS1 SNX4 GMFB USP47 IGF2BP2 CHD2 MARVELD3 ZNF234 MTHFD1 CDC50A SLC1A3 FOXI3 ABCB9 ZRSR2 RASA2 GPD2 SPON1 HIPK2 WDFY3 SLC35G6 NRAS SMN1 RILPL2 RNF38 ROBO2 WNK1 MAP1B C2orf66 LHFPL2 DICER1 CHRM5 CRACDL RAB11FIP4 ZDHHC18 ZNF878 NEU4 ATOH8 TSC22D4 DCAF7 TNXB CYP26B1 SECISBP2 LRRC40 SPATA18 GPR183 CDKN3 CHFR SMIM11 TAS1R3 B4GALT2 RIMBP3B ADAM32 FIGN ENTPD6 SSH1 PIERCE2 PEG10 PROX1 ADAMTS9 OSTF1 BRWD3 GATA6 ERBIN GUCY1A1 NF1 TRNP1 LMBR1L CEP128 KLHDC8A DUSP16 DOCK10 TSC1 TLNRD1 NRTN ARHGAP20 LANCL3 TNFRSF1B CNTFR SERPINA5 TUG1

Column: mmc6.xlsx-L_CvsD_C_deg_all-gene_id
Genes (1214): DIS3L2 PIERCE1 TRA2B ACACB TRIM46 KEL CCDC71L CYP1B1 CLDN12 CTRB1 AFF4 TNPO1 ETNK1 H1-3 CCNT2 SACM1L NOC4L MAP3K1 UPF2 DEPP1 DHODH PYCARD RLIM EIF4A2 KCMF1 KLHL24 ZC3H12C SQLE SETD5 PLGLB1 CHORDC1 ATL2 SDE2 USP38 PPM1M ZNF526 TMF1 BANP NHLRC4 PPID UNC13D NPIPB5 TSC1 MOSMO UBE2B BRF2 AKAP17A PLLP PEX16 QRFP TUBB U2AF1L4 PLA2G10 ANKRD34A ETS1 MAT2A SUCO AKR1C3 CEL CDK11A SBNO1 PSMA1 TGIF1 EHHADH DNAJB9 VPS37A SOCS7 BBS10 WDR81 GP5 PRRC1 TBC1D15 EIF3J SMURF1 LRRC23 SMNDC1 AMMECR1L PLEKHG3 NDST2 FBXW9 TRPT1 OTUD3 FAM222A PEX11B ZFX PLEKHA3 LARP4B PDZK1 ZXDB PIGM IL20RA COA7 KANSL1L HERC1 ID1 ELK1 ZNF500 SOX13 KRT12 ATP6V1C1 ZDHHC18 KLF6 GAS1 ZNF84 DMAP1 GNG3 NTHL1 ZBTB21 TMEM39A TBC1D23 MALL IRF2BP2 VGLL4 ZNF800 LFNG HAUS5 USP30 JADE3 GNB3 CCDC51 SUOX AEN KDM5A UBXN7 FAM53C TUBA1A PERCC1 DCAF4L1 SPATA2L AADAT BTAF1 GPR180 USP31 ZNF263 RAB9A IRAK1BP1 SKP2 SWAP70 SLC19A2 PPL ZNF460 RICTOR RAB22A SETDB2 SRP54 MANF NUP58 SPHK1 NRAS TAB1 CCDC62 SELENOS ZNF324B PPARA KLF3 KIAA0232 OSCP1 HELZ ZNF275 VPS37D UBE2O OSBPL2 TNRC6C CLBA1 PITHD1 TIGD2 DUSP3 TOPORS KDM7A TRIM16 DUSP16 CAPN5 GNA13 MPHOSPH10 RYBP FBXL12 NIPBL FGFBP3 KDM6A DNAJA1 GPER1 GCNA CACUL1 ZFHX3 AGGF1 ELK4 CSNK1G1 EIF3CL GALK1 RIT1 PSMD11 OTULIN JDP2 AVIL HMGA2 PPIF LYSMD3 CHKA NMRK2 IFT27 PRDM4 SRXN1 KLHDC7B HYKK GAS2 SLC39A3 SMIM45 AZIN1 PGM3 SLBP ARFGAP3 FBXO28 LRRC4C ZNF841 RASD2 CAVIN4 MNT CHRNA10 SIX4 PRPF40B ZNF844 PTPMT1 TSEN54 AKIP1 NXF1 MIS12 DCP2 ZNF550 TASP1 EDEM3 IFT70A CLCN6 BOLA1 AMH TRPA1 MRTFB RHOB TBK1 SLC25A25 SERTAD4 HECA PROZ RBM15 GOLGA4 ZNF26 B3GALT2 PPFIA4 AFTPH FBRS DUSP4 RAD51D MAPK11 YDJC ILKAP FHDC1 INO80D ZCCHC2 KLHL21 SLC25A10 ANKRD13C ZFP42 FAM90A1 ACBD3 SDCBP ZBTB35 TACO1 SLC33A1 MAP4K5 ATP2A2 PPRC1 ZFP36 KLHL28 C16orf86 MRNIP C17orf67 ABHD15 TMED5 SPART GNPDA1 COPS2 LOC102724428 PSMD12 MAPK6 FLCN PBX2 FLOT2 MSC TAS1R3 IKBKE ZNF836 RGS17 ETV3 MIER3 EVPL DNAJA4 AHSA1 LYL1 HSPA1A ARL8A ARL4A PPP1R3B LACTB FRMD8 ABL2 TAF13 DUS4L KRT80 CAMKK1 CDR2 TADA3 ZNF467 KDM6B CD7 ELOVL5 FRS3 TCEAL9 UTP18 EPC2 FEM1B CLCF1 VPS13D NUP153 RAB3GAP2 EPN3 RBPJ ZBTB7A ZFP64 ZNF76 PER1 KCNJ14 CCDC117 HSPA5 STPG3 ZNF451 ATOSA U2AF1 HSPA6 ARL8B TUBA1B GPATCH1 YJEFN3 PPP4R3B LSM10 DBP SNX22 ARMCX3 PIGA BAZ2A MED13 YTHDC1 TBXA2R LPIN2 MARCHF6 ALAS1 ZNF30 FBXO33 TOB2 GPBP1L1 PSPN UBXN11 ATP13A3 BDH2 APPBP2 PRR16 PIGQ ASIC1 NXPH3 SPMIP1 KLF2 UBR4 PTCD2 FCSK ZSCAN16 SERTAD1 MSL1 MXD1 GSDMB ADRA1B NMRAL1 TLNRD1 TBC1D20 LIG4 SPRY1 IKZF5 TRIB1 ARHGEF39 GAN RELT CEP95 GNPNAT1 THBD EIF4EBP2 ADNP2 CCNK FNBP4 ODC1 SLC2A3 C2orf81 TULP4 CIRBP GDF15 UBQLN2 JMY ZNF565 SIRT3 RP2 CABP1 RAB36 EIF2AK3 TMEM236 TASOR2 SAFB2 BIRC6 GZMM CHAC1 TIPARP DNAJC25 CLN8 ETS2 POC5 FOXN2 COPB1 KCTD5 GDNF ERO1B CDR2L CHMP6 NBPF19 NAA50 MAP1B CRAMP1 ANKRD27 DCP1A ACOXL DUSP8 AVL9 GFPT1 HECW2 SNRPN ZNF821 KMT2D ZNF417 ZNF317 PTGS2 LRRC66 HSPA1B TIGD5 SMAD3 HMOX1 PPP1R15B HYCC2 THAP2 PPM1K PHF1 LATS2 PURA CNOT4 ARC DHX34 ZMAT5 STARD3NL SNORC LRIG3 USP24 ULK1 TET1 P2RY6 HSPBAP1 RBM39 SDF2L1 PDXDC1 ELL LCOR IFRD1 BTBD7 ACCS SLC26A5 YWHAG OSGIN1 ERBIN THAP1 MRPL23 MKLN1 TTLL1 PAK2 PLA2G4A UBALD2 MEF2A ZNF529 RNF38 PIERCE2 TMEM177 MIDN E2F7 DUSP11 LMTK2 DLX3 FRAT2 POPDC3 THTPA GOLT1B GABPB1 HIC2 GGACT GATB SCG3 ADPRM PNLDC1 HDDC3 TMEM191C RC3H2 BLOC1S6 MSH3 PRPF39 SREK1 AGO3 RIPOR2 DNAJB4 RIOK2 RCOR2 DAB2IP CBLB ADAM32 IL10RB COG3 GPR75 BACH1 CFAP184 TSPYL4 ZNF396 NOCT ZNF202 CSGALNACT2 RAB5A SYVN1 PLD6 SAMD4B IDI1 TVP23B TRPM7 KITLG DEDD2 SMG1 DYRK3 GPHRA LINGO1 TXNRD1 COQ10B CPEB4 SIRT1 RFXAP RSL1D1 HS1BP3 TNKS2 MRI1 RAB21 PIM1 ERN1 CRCP TXNDC12 MAP10 JUN PACS1 ATF3 SACS ZNF512B PIGC RASA2 ZGLP1 ARL5B GRIA4 YTHDF2 TMEM81 CSRNP3 FAM13C PPP1R10 PRMT7 UBE2G1 DDN TXNL4B DGKE NOP2 CHMP1B ZNF547 TBC1D3E MYO9A YY1 ARID4B RTL8A ZFYVE1 CLK1 AMACR SS18L1 IRF2BPL TMEM107 CYP27B1 WASHC4 UBC ABHD12B PHF23 ATXN1L HTR1B ASB6 RNF169 REEP6 USP36 BRAF SLC35G6 APAF1 LIN52 GLTPD2 ZNF264 JMJD6 TAB2 RBM14 KATNBL1 ECPAS SURF2 ITGA9 POLL UBAP1 ASH1L DERL3 TBX3 TMEM234 RORA CSRNP1 STX3 CDCA7 ZCCHC14 PANK3 PLEKHM1 NEK8 RWDD2B SRBD1 NAA30 NOTCH4 SLC25A11 ZFP36L1 EHMT2 CCDC154 KMT2C DMTF1 ADAMTS1 OSBPL5 HIVEP1 DDX39A PPP1R3C CSRNP2 ARMCX1 MSANTD3 SIPA1L2 GPBP1 MACO1 SPATA7 CDC37L1 SFPQ SLC17A5 ETV6 NLRX1 ZNF205 LAMTOR3 SLC38A2 UFM1 VMAC TMEM223 SLC16A14 ZDBF2 HLX GCNT1 DUSP10 NPC1 HYPK REP15 PPOX RTKN CHM UBL3 ZNF835 DLG3 CCDC190 PTGIR MOSPD1 TEX10 TRIM23 STIP1 ZFAND5 OSBP IPMK TRIM27 ING5 CLN5 EDC3 ASXL2 SUGT1 ESCO1 PLCD3 FEM1C GADD45A SOCS4 SERTAD2 TMEM263 IFT70B AP1G1 HSP90AB1 NCK1 ADA PDXK KCTD21 SLC25A34 ANKRD16 PRICKLE1 KCNE4 XPA VASN CDKL5 SNX16 ITPRIPL2 VPS54 MAP4K2 GOLGB1 RSBN1 CRY1 KLRD1 EREG SPAAR ZSWIM6 TMEM205 USF3 GNRH1 GPR150 BOD1 CES2 GABRR2 YTHDF1 SYT14 ZNF274 PEX11G BHLHE40 RNF111 NPIPB11 TENT5C TOP3A DHRS4L2 SWT1 SPINDOC BAG3 PIK3IP1 ZNF473 PLPP6 NTN3 NHS DENND4A SPTSSB MEX3C TADA2B ZNF345 KAT6A PPP4R3A UBR5 SREK1IP1 CYLD TUBA1C RNMT ADAM17 SLC25A12 CCDC25 PCDHB11 GRHPR PLEKHA2 DYRK1A MAGEE1 ZNF331 NUDT18 DNAJC3 NR2F1 SALL2 JUNB SLC7A11 UAP1L1 LRRC75B KMT5C STC2 DHX35 ELOA DHX15 CCNL1 PNPLA8 CPSF6 PGD ADPRHL1 HNRNPA2B1 OSCAR ZBTB26 SPATA31F1 MORC2 KLF16 PAQR8 SF1 PHF21A AKAP9 ARTN RAB20 FJX1 TXNIP WDR26 PXMP4 XBP1 SIGIRR C5AR2 TAOK1 CDKN1A TBC1D2 USP32 ATG12 LHFPL2 UNC79 TTC12 SLF2 NBPF15 RAPGEF5 NPR2 AGO2 NR4A3 KDM5B VPS26A POLM HBEGF SPAG9 INSIG1 BRICD5 GOLGA3 SOWAHD REV3L RIMKLB HIPK2 RB1CC1 RGS20 ADM5 TRERF1 MAPK14 ENTPD7 TPST1 ZBTB43 INTS9 SCAF4 TMEM240 TSC22D2 ZBTB5 NUMB CFP MACROH2A2 CGAS RNF145 FKBP4 NFAT5 DUSP7 NFIL3 ZNF791 MDM2 MCL1 C1orf116 SMCR8 HNMT ZNF589 ZMYM3 CPEB2 STAG2 KRT86 FNIP1 SENP5 TRAF6 SAXO6 ZBTB2 RAB33B C8orf58 ZBTB41 MLANA SNIP1 TAF7 ZNF667 LONRF3 JARID2 TMEM203 EP300 DNAJB6 SRSF6 IL6R CREBRF HSPA4L BKGD E2F6 PRSS36 SQSTM1 C10orf143 UTP25 SAFB KCNJ8 CRKL SLC30A1 ZNF286A UGDH FAIM2 TFEB TIPIN TSPYL2 SLC25A33 PTGES2 OTUD1 SEC16A GSR SNAI1 ISCA2 CCDC127 MOB1A RAP1B DCUN1D5 ZNF75D ZBTB1 FAM50B ZNF432 GMEB2 RBBP6 MAFG RBM43 RB1 RND3 SACK1G BAZ1A FHOD3 CEP350 BLOC1S3 MFHAS1 SPEN UBE2D3 ZNF805 CEBPB HESX1 MTF1 DGKI BRPF3 PRDM2 PPP1R15A ZBTB33 ANKLE1 DHRSX FXR1 MRPL16 PPCS SH3TC1 WDR43 KBTBD8 SENP2 ESPNL AHI1 SLAIN2 ZBTB4 FBXO34 WFIKKN1 PRMT6 NCR3LG1 GCLM MYOCOS TLR7 ZNF229 ACBD7 PTPA MROH6 TAC1 DUSP1 UBN1 SLC43A2 HSPA8 GTPBP3 SYDE1 VCPIP1 ADAM8 ABCB6 ATP6V1A ABCC10 ZNF24 TRIM6 ZNF654 TMED7-TICAM2 RELA SERP1 DNAJC2 METTL27 FRY PIM3 RNF215 MAST4 C3orf70 C16orf96 LYST KPNA4 THEM4 DNAJB2 BRPF1 SSH1 IKZF2 OSBPL7 KLHL15 GPATCH2L NFE2L2 USPL1 TPRN TCEA3 SETD1B PPP3R1 FANCF WDR20 HRCT1 ZNF414 VSTM5 ANXA2R SAMD8 NDEL1 TMEM266 AKNA APLN SHISAL1 MECP2 CCDC186 UBALD1 SSBP3 SLCO1C1 HERPUD1 CACNA2D2 TM6SF2 ANKRD12 LSMEM1 POLG GPN2 FOSB RNF168 TCP1 BAG5 RASL11A PPM1D DNAJB1 KDSR ASB13 SOWAHC SON CAMSAP2 CCDC184 SOX9 KCNH7 WAPL PIP4P1 GMFB TUSC2 WDFY3 CHST2 FKBP1B NAA16 YRDC RTL1 LZTS1 PLEKHA8 RIMBP3B MOB3C SCYL2 HSPH1 DUSP14 PPP1R18 STAT5A USP7 BRD2 FBXO30 ZHX2 NR0B1 RIOK3 TMEM94 NUFIP2 SIX1 ABHD8 WNK1 ZNF234 TFB2M PLPBP PTGES3 B9D1 PGBD4 SC5D DDI2 CAVIN2 TERF2IP KDM2A SIAH2 CYTH2 FAXDC2 SGK1 VPS18 SGSM3 EIF1AD ING1 TFDP2 ITSN2 PCK2 KIF1B SPACA9 SPTY2D1 DUSP5 RC3H1 CAMK2G ZFPM1 RBM48 ZNF792 PIK3CA APOLD1 ZNF488 TMEM170A AMOTL2 PATZ1 IQCN AKIRIN2 TMCO6 AKAP7 IRGQ CORO2A TENT4A KHDC4 GAPVD1 NKIRAS1 DDX3X ZNF37A RSRC2 MAMSTR SPIN3 PARP16 NXPE3 HECTD4 MAFF USP12 DNTTIP2 LARP4 UBN2 WEE1 SELPLG AHCTF1 CASP3 TAS2R5 FNIP2 DCUN1D3 CACYBP TXNL1 ALDH5A1 ZBTB49 H6PD TFE3 TVP23A ZNF287 NMD3 OSER1 ZBTB34 TRIM56 GLI1 DNAJC28 HSP90AA1 RRAGC EIF5 OXLD1 NAB2 PWWP2A CCNG2 HAPSTR1 SWSAP1 BORCS8 HIPK3 ZNF470 DDX6 HCAR1 AK6 TRIB3 ZMYND15 BLTP3B IPO7 RALA GCFC2 SEC24A HSPD1 PCF11 ORAI1 TFB1M SLC39A14 KYAT1 FBXL22 RIN1 NHEJ1 FAM43A SCYL1 PRPF38B YTHDF3 TMEM167B ATF2 DERL2 PIK3R3 UBXN4 CCDC93 CCNT1 NEMP1 PURB BTG2 NRBF2 LARP6 WHAMM BRD1 FASTKD5 JOSD1 WAC POGK KMT2A

Column: mmc6.xlsx-L_CvsD_C_deg_all-gene_name
Genes (1215): MAGEE1 ZGLP1 RASA2 JARID2 TET1 RP2 ZNF414 CRKL PLEKHG3 SNRPN PIK3CA SUGT1 CLN8 JUN MRI1 ZNF821 HYCC2 MLANA UNC79 AGGF1 RASD2 MRTFB BRPF3 DDX39A TRIM46 RAB22A SNX22 PRDM2 SIPA1L2 HECTD4 NOTCH4 ZNF317 SPRY1 FBXO33 FHOD3 RGS17 IL6R ASB13 SGSM3 NLRX1 HSPH1 NXF1 CGAS BACH1 VCPIP1 CCDC190 NHS IRF2BP2 TSC22D2 EIF3CL CORO2A VGLL4 NAA50 CRAMP1 TXNDC12 BRAF AHCTF1 ANKRD13C SHISAL1 TMEM170A TULP4 NBPF15 AK6 TADA3 CD7 SLF2 FAIM2 RND3 AMMECR1L ARL4A CSRNP3 ZBTB1 RC3H1 TFEB DGKI SETDB2 SPTY2D1 POLM CYTH2 LRRC75B ACBD7 ZBTB21 CRCP REEP6 SLC17A5 PNLDC1 OSBPL2 ATP13A3 LMTK2 ARC APAF1 CCNL1 ZC3H12C CAMKK1 PRMT7 SON MAPK6 REV3L JMY ING5 SLC35G6 RIPOR2 NFAT5 ZNF488 ADAM17 ILKAP NCR3LG1 OSBP AMOTL2 NUMB GNPNAT1 YWHAG HAUS5 DHRSX PGM3 HNRNPA2B1 UFM1 RCOR2 YTHDF1 BTAF1 HSPA8 MDM2 SMG1 GALK1 CYP1B1 RAB33B TMEM107 IPO7 EDC3 PLPBP ATP6V1A TMEM81 RSL1D1 SIX1 DNAJB2 CCDC154 TBC1D2 UBAP1 HSPA1A INSIG1 ZFP36L1 IPMK TCEA3 MAP3K1 MANF ADPRHL1 LACTB PIM1 CSGALNACT2 SLC39A3 TRA2B ZBTB49 VPS13D ALAS1 XBP1 RTKN CDK11A FBXO28 HNMT KCNH7 ZNF234 COQ10B PTGS2 SDF2L1 FOSB ZNF229 DDN SOWAHD TAOK1 GPR180 AADAT ZNF432 ZMYND15 FNIP1 UGDH ZNF26 TMEM203 PPM1K ZFAND5 RYBP NKIRAS1 DNAJB1 TASOR2 CES2 PBX2 SLC25A33 SPAG9 PSMD11 DNAJC2 DLG3 INO80D CDR2 SURF2 DCP2 PTPA NPEPL1 KMT2D BDH2 GRHPR PDXDC1 ZNF526 TAB2 HTR1B ASB6 SREK1IP1 NPC1 PPCS TRIM23 MAST4 TXNL1 DNAJB6 USP32 RORA SPATA7 GNB3 DUSP8 TFE3 ZBTB33 CYP27B1 PLEKHA3 TEX10 HAPSTR1 CCDC117 SIX4 U2AF1L4 LRRC23 SQSTM1 NIPBL TRIB1 LONRF3 KLRD1 PIM3 BTG2 HIVEP1 UBL3 SWT1 DUSP11 DMAP1 KYAT1 ACOXL PPM1D GFPT1 PPP1R18 ZNF667 PPM1M DNAJC28 PWWP2A CIRBP IRAK1BP1 NFE2L2 ASH1L SMIM45 SLC7A11 WFIKKN1 ZNF460 TLR7 TRAF6 DCUN1D5 MED13 ETV6 ABHD12B ZFYVE1 LYST TPRN ZFP42 TRIB3 HERPUD1 OSGIN1 SLC38A2 ETS1 TUSC2 ADAM8 FAM13C LATS2 DNAJA4 ELK4 PITHD1 AMH ZNF286A HECA ZMAT5 PPARA ANKLE1 CLCF1 PPP4R3A MAP1B PRMT6 MOSPD1 OSBPL7 VPS54 ZNF84 WDFY3 CTAGE4 DUSP5 SLC2A3 TBX3 MAMSTR HSPD1 ETV3 NTN3 BLOC1S3 THEM4 BANP VPS37D CHST2 TIPARP OSBPL5 TOPORS GP5 VSTM5 SLC25A12 CHORDC1 SMNDC1 AFF4 ZCCHC14 TMEM177 EREG ID1 GPBP1L1 PLPP6 SPHK1 SS18L1 GSR MAT2A PRPF40B NCOR2 NRAS ZNF396 DHX15 DMTF1 FOXN2 PPID NAA30 GNRH1 SIRT3 DHX34 CCDC184 PRPF39 NMRK2 TRIM16 KLF3 ACBD3 SOCS7 PSPN KITLG UBXN7 PGBD4 KDM7A FAXDC2 SELENOS MRNIP SELPLG GOLT1B LYL1 JMJD6 ZBTB2 LARP6 YY1 ZNF792 B3GALT2 AKIRIN2 HESX1 SENP2 ARL8B ARFGAP3 KATNBL1 ITGA9 SDCBP ANKRD16 SPEN PLEKHA2 MSANTD3 GPBP1 GABPB1 EIF4EBP2 TMEM191C PLEKHA8 AGO3 SSBP3 KLF6 ZNF547 PIERCE2 FAM50B TTLL1 B9D1 WHAMM TXNL4B HIC2 RASL11A KMT2A OXLD1 DUS4L GPATCH2L ADPRM ITSN2 DDX6 ANKRD27 H6PD GCNA TMEM234 POGK FLOT2 FBXO30 PGD MECP2 SLC16A14 OSCP1 RSRC2 GOLGA3 RICTOR TMEM266 MYOCOS KCNJ8 CEP95 ZNF37A PANK3 AVL9 UBE2D3 PTPMT1 SFPQ TRPA1 ZNF417 SPINDOC CSRNP1 TVP23B GZMM NPR2 IKBKE MOSMO TRIM27 KRT12 TLNRD1 ARMCX1 SSH1 STIP1 MEX3C PIGM CHAC1 WAPL SERP1 CBLB SLC25A11 ACACB QRFP NOC4L CDKN1A SRXN1 DUSP4 DNAJA1 PLEKHM1 OSCAR TGIF1 PURB ING1 UAP1L1 PLD6 RAB20 RAP1B MRPL16 TOP3A PAQR8 MAP10 ZNF264 SLC30A1 DDX3X EHHADH ACCS GCFC2 TBC1D15 DCUN1D3 RFXAP E2F6 SPART ATF3 PHF23 C16orf96 GOLGA4 ZNF331 UBN1 TNKS2 KIAA0232 SIGIRR NBPF19 ZFP64 STC2 TASP1 USP12 MAFG SMCR8 CACYBP COA7 BRICD5 TMEM39A UTP25 CAVIN2 RIOK3 PPP1R10 C17orf67 PPP1R15B KCTD21 ZNF800 NR2F1 NFIL3 ERBIN SNIP1 ERN1 PPOX ADA MROH6 ANKRD34A PRICKLE1 SH3TC1 DAB2IP RAB5A TRPT1 ZNF500 ZNF841 RRAGC TUBA1C ZDHHC18 SLC33A1 CHM CDKL5 WDR20 FAM43A SEC16A TSC1 GABRR2 PPFIA4 HDDC3 SAMD8 SALL2 LIG4 EPN3 SRBD1 KDSR RAB36 SCYL1 PRDM4 SDE2 BORCS8 SPIN3 TIGD2 RELA RNF38 FBXL22 MTF1 PPRC1 RGS20 EIF2AK3 PACS1 SETD1B PPL ADRA1B CCNK FAM222A EDEM3 FBXL12 C5AR2 SUOX UBR5 HSPBAP1 KLF16 CCDC93 BRF2 BHLHE40 PPP1R3C C10orf143 NXPH3 FXR1 ZNF473 CFP GLTPD2 SEC24A UBE2O SLAIN2 CAVIN4 ESPNL PTGES3 WDR43 TAF7 HMOX1 PCK2 CLBA1 ZMYM3 ZNF844 SLC25A25 FCSK DNTTIP2 RAD51D TAB1 ETNK1 AKAP9 TAS2R5 DDI2 NRBF2 CDCA7 HERC1 GPR75 ELK1 MKLN1 KMT2C C16orf86 FJX1 SF1 NR0B1 DEPP1 ZNF589 GPHRA ATF2 AKR1C3 SNAI1 NAA16 PLLP ZNF835 DUSP14 SNORC TAS1R3 ODC1 ZNF202 EIF3J YDJC FBRS NUP153 INTS9 ABL2 ZNF324B YTHDF2 DUSP7 U2AF1 AKAP7 GPN2 FKBP4 NXPE3 ZBTB7A SQLE MCL1 TMCO6 PHF1 DNAJB9 ZBTB5 MAFF PPP3R1 HIPK2 GAS1 SLC26A5 ZNF467 CDC37L1 GLI1 HYPK SPMIP1 SERTAD1 CPEB4 HRCT1 SERTAD4 FRY TFB1M GCLM KEL UBR4 GAS2 THAP2 LRRC66 NOCT ACTL10 MEF2B PRPF38B OSER1 ZNF470 YJEFN3 LFNG PIERCE1 FNIP2 HMGA2 IDI1 ASXL2 IKZF5 HELZ TXNIP SNX16 DNAJC25 PDXK SAMD4B FRS3 OTUD3 PSMD12 HSP90AB1 PROZ AKAP17A BIRC6 MAP4K5 SPATA31F1 DHODH SAFB2 MFHAS1 KCNJ14 HCAR1 ENTPD7 COG3 ARHGEF39 LINGO1 SOWAHC POC5 USP36 PLGLB1 MIER3 FEM1B ZBTB43 YTHDC1 RELT JADE3 XPA MSC GADD45A KLHL21 DYRK3 TMEM263 HSPA4L SYDE1 MNT RAPGEF5 ARTN JOSD1 MIDN GDF15 KDM5A SETD5 ECPAS MYO9A POLL ABHD8 USP7 SGK1 ABCC10 PEX16 TPST1 MXD1 EPC2 DNAJC3 HECW2 CCDC127 ZNF287 JUNB GOLGB1 GNPDA1 AZIN1 KMT5C STPG3 RIOK2 AVIL PHF21A UBE2B BBS10 MOB1A IFRD1 DEDD2 MAP4K2 VMAC AMACR KCMF1 THTPA GSDMB ZNF512B NUDT18 USP31 CEBPB IL10RB USP38 ADNP2 PIP4P1 PAK2 SERTAD2 SPAAR TNPO1 CCDC51 CHMP1B ZNF791 AFTPH ZBTB35 PXMP4 YRDC FLCN CYLD PPIF NHLRC4 RIN1 RNF111 THAP1 TRPM7 BLTP3B DUSP3 EIF5 TVP23A NMRAL1 TCP1 CHMP6 SOX9 MSL1 IRF2BPL ZHX2 ZNF263 TAF13 CLK1 CPSF6 COPB1 TACO1 SUCO FRMD8 KRT80 ZFP36 PIGC LHFPL2 SLC43A2 KLHL24 BRPF1 VASN ZSCAN16 CSNK1G1 CCDC25 KPNA4 TMF1 NEMP1 EVPL RBM43 SRP54 TMEM167B GDNF SAFB DCP1A SLBP KAT6A ZBTB4 IFT27 ABHD15 BOD1 DUSP1 RAB9A ERO1B APPBP2 NAB2 TENT5C KCNE4 ZNF24 SOX13 E2F7 NPIPB11 TBK1 LCOR FKBP1B ADAM32 TENT4A FAM53C ZNF565 HSPA1B DCAF4L1 CAPN5 ZNF654 ZNF205 BAZ2A KDM6A DNAJB4 TUBA1B RBM48 TBC1D23 USPL1 BTBD7 REP15 RALA JDP2 ELOA TMEM240 ZXDB IFT70A H1-3 CCNT2 LAMTOR3 CNOT4 RB1 IL20RA ZNF75D SACK1G RIMBP3B AHI1 PATZ1 STARD3NL VPS37A MIS12 TAC1 GMFB UBC TMED7-TICAM2 FRAT2 PTGES2 ZBTB26 RNF168 RTL1 TERF2IP RBBP6 TCEAL9 TMEM223 KDM5B POPDC3 UBQLN2 RBPJ PURA KBTBD8 ARL5B MACROH2A2 PLA2G10 ASIC1 KANSL1L GNA13 HS1BP3 TSEN54 C1orf116 RAB21 CDR2L ARMCX3 TBC1D20 TTC12 DHX35 NCK1 YTHDF3 UBE2G1 NOP2 IKZF2 WDR81 KRT86 SLC19A2 PDZK1 CLCN6 SAXO6 ZNF275 HIPK3 CHRNA10 TFB2M HBEGF PEX11G EHMT2 EIF4A2 PIGQ UNC13D VPS18 TXNRD1 MACO1 FASTKD5 PTGIR SWSAP1 NEK8 WNK1 KIF1B KCTD5 THBD PPP1R3B WASHC4 SYVN1 SCG3 SENP5 GPR150 STX3 NTHL1 UBALD2 RNF145 SIRT1 ZNF451 ZCCHC2 NPIPB5 DERL2 SIAH2 AHSA1 AP1G1 DUSP10 CACUL1 USP24 UPF2 METTL27 UBXN11 LIN52 IQCN HSP90AA1 PARP16 MRPL23 CTRB1 ZFHX3 CACNA2D2 PRSS36 TMEM236 TUBB BOLA1 MSH3 RTL8A CCNT1 SKP2 SLC25A34 SPATA2L CCDC62 TRERF1 FBXO34 MALL ELL ZFPM1 SWAP70 CEP350 FBXW9 ANKRD12 RAB3GAP2 CAMK2G RIT1 CCDC71L SPACA9 ZNF805 UTP18 PIK3IP1 DIS3L2 KLHDC7B KLF2 NMD3 ETS2 GRIA4 DGKE STAG2 CRY1 PRR16 LARP4 TM6SF2 LZTS1 RBM14 KDM2A PER1 KDM6B PEX11B RNF169 HLX ATOSA DHRS4L2 WEE1 LPIN2 SCAF4 TNRC6C C3orf70 BRD2 GMEB2 NDST2 AGO2 ZNF345 TSPYL4 BAG3 RWDD2B GNG3 KLHL15 ATP2A2 ATG12 PSMA1 BKGD SREK1 STAT5A TIPIN ATXN1L APLN MEF2A CREBRF COPS2 FGFBP3 WAC CPEB2 MORC2 ADAMTS1 ULK1 TMEM205 OTUD1 BAG5 HYKK DERL3 SC5D CEL UBALD1 FHDC1 LYSMD3 NHEJ1 CHKA ELOVL5 CASP3 SPTSSB RLIM TOB2 GAPVD1 SBNO1 RNF215 PYCARD DUSP16 ZNF529 CLN5 AKIP1 NUP58 RBM39 NUFIP2 ZFX NDEL1 PCF11 SACS RIMKLB HSPA5 SLC39A14 ARL8A ZNF76 GTPBP3 TMEM94 KLHL28 CCDC186 DLX3 TBXA2R PLA2G4A ZBTB34 POLG LARP4B TRIM56 PCDHB11 AKNA SRSF6 CSRNP2 TBC1D3E PNPLA8 C2orf81 TFDP2 CABP1 DBP PRRC1 NR4A3 CFAP184 USP30 ZSWIM6 RSBN1 MOB3C AEN MPHOSPH10 EIF1AD BRD1 PPP1R15A KHDC4 UBN2 EP300 USF3 MAPK14 BAZ1A ALDH5A1 RB1CC1 SMAD3 GGACT FNBP4 FAM90A1 OTULIN ZBTB41 ABCB6 SMURF1 TADA2B LSMEM1 SOCS4 ATP6V1C1 GAN BLOC1S6 VPS26A ATL2 LRRC4C PLCD3 MAPK11 SYT14 GPATCH1 FEM1C TSPYL2 SCYL2 RNMT FANCF TRIM6 GPER1 HSPA6 APOLD1 RHOB CAMSAP2 ZNF274 ARID4B ZNF836 PIK3R3 ISCA2 SACM1L SLC25A10 C8orf58 GATB UBXN4 GCNT1 ESCO1 TUBA1A CLDN12 WDR26 TIGD5 ANXA2R PIGA SLCO1C1 TMED5 IRGQ DYRK1A ZNF30 PTCD2 ZNF550 ORAI1 RC3H2 ZDBF2 DENND4A ADM5 LRIG3 ITPRIPL2 PPP4R3B LSM10 RBM15 CCNG2 P2RY6
